Gene lists read by software from the paper's tables and supplementary files (Rummagene). Names were converted to human gene symbols, whatever the organism studied; row order is not kept.

Genes (9): KLHL33, LCN6, MAMDC4, CCDC183, DCT, LAMA4, TGDS, OR11G2, PARP2
Column: JVIM-38-3346-s006.xlsx-Sheet1-Unnamed_6; JVIM-38-3346-s004.docx-0-Gene

Paper: PMC11586572
